Gene lists read by software from the paper's tables and supplementary files (Rummagene). Names were converted to human gene symbols, whatever the organism studied; row order is not kept.

Genes (21): MCL1 PRUNE1 H2AC18 CERS2 ANP32E PSMD4 PIP5K1A ENSA SETDB1 PRKAB2 VPS72 FMO5 ILF2 BCL9 S100A4 MLLT11 CHD1L ARNT ZNF687 GATAD2B ECM1
Column: v1.xml-Table_1-A

Paper: PMC13705276
